Paper: PMC6886497
Gene lists read by software from the paper's tables and supplementary files (Rummagene). Names were converted to human gene symbols, whatever the organism studied; row order is not kept.

Column: supp_gr.243378.118_Supplemental_Table_S3.xlsx-Summary-Unnamed_2
Caption: Supplemental Material
Genes (6): DMAP1, MON2, NDST1, ORC1, PPP3CA, SMC5
